Paper: PMC8976124
Gene lists read by software from the paper's tables and supplementary files (Rummagene). Names were converted to human gene symbols, whatever the organism studied; row order is not kept.

Column: mmc1.xlsx-Methylproteome_substrates-Gene_name
Caption: known methylproteome was scored using JmjC KDM recognition motifs. This peptide list is provided (**Table S1**)  Table S1. Peptide list comprising the known methylproteome to be scored using JmjC KDM recognition motifs, related to materials and equipment
Genes (1107): AAK1 AARSD1 ABAT ABCA5 ABCB1 ABCB9 ABCC11 ACLY ACMSD ACO2 ACSL5 ACTA1 ACTA2 ACTB ACTBL2 ACTC1 ACTG1 ACTG2 ACTL7B ACTN2 ACTR8 ADAD1 ADAM18 ADAM33 ADAMTS12 ADH4 ADORA1 ADRA2A ADRM1 AFG2A AGAP5 AGXT AHCY AHNAK AHNAK2 AIDA AIF1 AIM2 AIPL1 AKAP10 AKAP13 AKAP9 ALB ALDH4A1 ALDH8A1 ALDOA ALYREF ANGPTL2 ANKRD11 ANKRD12 ANKRD27 ANKRD30B ANKRD50 ANKRD62 ANKS4B ANKZF1 ANO1 ANO3 AP4E1 APC APEX1 AQP4 AR ARAP2 ARHGAP12 ARHGAP22 ARHGAP27 ARHGEF19 ARHGEF9 ASB4 ASCC3 ASCL1 ASH1L ASPM ASS1 ATAD1 ATL2 ATM ATP1A3 ATP4A ATP6AP2 ATP8B1 ATP9A ATP9B AVEN AVIL B3GALT1 B4GALNT1 BAP1 BARX2 BAZ1B BBS2 BCAR3 BCAT2 BCHE BCLAF1 BCOR BHMT BICD1 BICRA BIRC6 BLTP1 BLTP3A BLTP3B BMS1 BNIP1 BOD1L1 BPTF BRCA2 BRD3 BRD4 BRWD1 BRWD3 BSN BSPH1 BTBD16 BTBD8 BTBD9 BTF3 C11orf42 C1QB C1S C2CD4C C3orf49 C4orf33 C5orf34 C6orf132 C8A CACTIN CALML3 CAMK2A CAMK2B CAMK2D CAMK2G CAMKMT CAP1 CAPN1 CARM1 CARMIL2 CARMIL3 CASKIN1 CASP4 CAST CASZ1 CATSPER2 CATSPERB CBX1 CBX3 CBX4 CCAR2 CCDC125 CCDC136 CCDC150 CCDC18 CCDC33 CCDC39 CCDC47 CCL21 CCNT1 CCP110 CD302 CD7 CD72 CD74 CDC14A CDC42BPB CDCA2 CDH12 CDH6 CDK17 CDK9 CDKL3 CDYL CEACAM8 CEBPB CELF2 CENPU CEP112 CEP128 CEP131 CEP164 CEP290 CEP350 CERKL CFAP298 CFAP43 CFAP45 CFAP92 CFDP1 CGAS CHD3 CHD5 CHD9 CHMP4C CHRAC1 CHST3 CILP CINP CKAP4 CKAP5 CKLF CKM CLASP2 CLHC1 CLMN CLTC CLXN CMBL CMSS1 CNGA1 CNOT12 CNP CNPY3 CNTNAP1 COG1 COL11A2 COL27A1 COL4A3 COX4I1 COXFA4 CPE CPS1 CRACD CRAMP1 CRIP1 CRNKL1 CRYAA CRYBB1 CRYBB2 CRYBB3 CRYBG3 CS CTR9 CTSA CTSE CTTNBP2 CUBN CUX2 CYB5B CYB5R1 CYP27A1 CYP3A7 DAB2 DAG1 DAPK3 DBNL DCAF5 DCHS2 DDHD2 DDN DDR1 DDT DDX10 DDX5 DDX56 DEK DENND2B DENND6A DES DGAT2 DGKB DGKH DGKQ DHRS13 DHX9 DIS3 DISC1 DLAT DLG5 DLGAP5 DMRTA1 DNAAF4 DNAH1 DNAH10 DNAH11 DNAH12 DNAH17 DNAH2 DNAH3 DNAH6 DNAH7 DNAH8 DNAJA2 DNAJB9 DNAJC12 DNAJC17 DNAJC3 DNAJC6 DNMBP DNMT1 DNMT3L DOCK2 DOCK6 DOCK7 DOCK9 DOK6 DOT1L DPYS DPYSL4 DPYSL5 DRD2 DTHD1 DYNC1H1 DYNC1LI2 DYNC2H1 DYNC2I1 DYNLL1 DYNLL2 E2F1 E2F7 EBF3 ECRG4 EDF1 EDN1 EEA1 EEF1A1 EEF1A2 EEF2 EGLN1 EHD2 EHD3 EHD4 EHMT1 EHMT2 EIF2AK2 EIF3A EIF4G2 ELAC2 ELF3 ELL ELOA ELOA2 ELP3 EMC3 EME1 EML5 EPB41 EPB41L1 EPS15 ERBB3 ERCC6 ERCC6L ERICH3 ESR1 ETFB ETV7 EXOC6B EXOSC10 EZH1 EZH2 FAM111B FAM228A FAM50A FAM81B FANCE FAT2 FBN2 FBRSL1 FBXO42 FBXW11 FER1L5 FER1L6 FGD5 FILIP1 FKBP3 FKTN FLNC FLT1 FMNL2 FMO4 FNDC11 FOCAD FOSL2 FOXM1 FRMPD2 FRMPD4 FZD2 GALNT6 GAP43 GAPDH GATAD1 GBA2 GBP1 GBP6 GCN1 GDI1 GDPD4 GIGYF1 GJC1 GLUD1 GLYR1 GNPDA2 GOLGB1 GPBP1L1 GPR158 GRAMD1A GRIN2A GRK5 GTF2I GTF3C2 GUCY2C H1-0 H1-1 H1-10 H1-2 H1-3 H1-4 H1-5 H1-8 H2AC20 H2AC21 H2AJ H2AX H2BC21 H2BW1 H3-3A H3-4 HACE1 HBA1 HDAC1 HDLBP HECA HECW2 HELLS HELZ2 HEPHL1 HERC2 HERC6 HEXIM1 HINFP HMGA1 HMGB1 HMGB2 HMGCL HMGCS2 HNRNPA1L2 HOMER1 HS3ST5 HSD11B1 HSD17B11 HSD17B12 HSF5 HSP90AA1 HSP90AB1 HSP90B1 HSPA12B HSPA1A HSPA1L HSPA5 HSPA6 HSPA8 HSPD1 HSPE1 IFIT2 IGF1R IGF2BP2 IL16 IL18RAP IL26 INCENP INPP5A INSR INTS12 IPO7 IQCB1 IQCN IQGAP1 IQGAP3 IQSEC2 IRF8 IRS2 IRX3 ITCH ITGB8 ITIH3 ITIH4 ITLN1 ITLN2 JAKMIP3 JARID2 KAT2B KAT6A KAT7 KCTD3 KDM1A KDM3A KDM3B KHDRBS1 KIF16B KIF18A KIF27 KIF2A KIF7 KIN KLF12 KLHL3 KLHL38 KMT2A KMT5A KNL1 KNOP1 KNSTRN KPNA5 KRABD2 KRCC1 KRT14 KRT16 KRT74 KRT82 KRT84 KRT86 L1CAM LACTB LAD1 LAMA1 LAMA2 LAMB3 LARGE1 LASP1 LCN6 LCOR LDHA LDHB LEKR1 LEMD2 LENG8 LIG4 LILRB4 LONRF1 LRIF1 LRP1 LRRC31 LRRC42 LRRC9 LRRFIP1 LRRK1 LUZP2 LYST LYVE1 LZTS2 M1AP MACF1 MACROH2A1 MAGEB6 MAGED2 MAGI3 MAP2 MAP3K13 MAP3K15 MAP3K2 MAP4 MAP6 MARCO MBD4 MBP MCC MCF2L2 MCHR1 MCM4 MDC1 MDN1 MECP2 MED27 MEF2D MELK METTL2A METTL2B MFN2 MFSD6L MGA MGME1 MIGA2 MINDY4 MIPOL1 MISO1 MLXIP MMP11 MORC1 MORC3 MOV10 MPHOSPH8 MRPL35 MRPL39 MRTFA MRTFB MSANTD4 MSH2 MSL2 MSR1 MSRA MTA1 MTF2 MTMR4 MTO1 MTSS2 MTUS2 MYBPC2 MYCBP2 MYH1 MYH10 MYH11 MYH14 MYH3 MYH4 MYH6 MYH7 MYH9 MYLK MYO15A MYO1A MYO1G MYO3A MYO9A N4BP2L2 NAA16 NAA25 NAV1 NAV3 NCALD NCAM1 NCBP1 NCOA3 NDST3 NDUFB3 NEB NEBL NEK4 NET1 NETO1 NETO2 NFX1 NGLY1 NHEJ1 NIPBL NKAPD1 NKRF NKTR NME3 NNMT NOL11 NOP56 NOSTRIN NPNT NPTN NR2F1 NR2F2 NR5A2 NRDE2 NRIP1 NRP1 NRXN3 NSD1 NSD2 NSF NSFL1C NSL1 NUBPL NUCKS1 NUDT10 NUDT11 NUDT4 NUGGC NWD2 NYNRIN OAS3 ODAD2 ODF2 ODR4 OFD1 OIP5 OLA1 OR10S1 OR1A1 OR2L3 OR6C74 OR6C75 OSBPL1A OTUD3 OTUD4 OTUD7A PAK4 PARP1 PARP11 PARP14 PBXIP1 PCDHGB4 PCLAF PDAP1 PDE1C PDE6A PDGFRA PDIA3 PFDN1 PFKP PGAM2 PGM2 PGM2L1 PHAX PHB1 PHF2 PHF20 PHF20L1 PHF3 PHF8 PHKG1 PHLPP2 PI4K2A PI4KA PI4KB PIEZO2 PIGN PIK3C2A PIK3C3 PIP5K1B PKLR PLCB4 PLCE1 PLEKHH2 PLK2 PLS3 PMFBP1 PNPT1 POLR2A POLR2B POLR3B POLRMT POP4 POU2AF2 POU6F1 PPARD PPIAL4A PPIE PPIF PPP1R12A PPP2R5E PPP3CA PPP4R3A PRAMEF15 PRAMEF4 PRAMEF5 PRAMEF6 PRDM12 PRDX4 PRICKLE2 PRKDC PRKG2 PRMT3 PRPF8 PRPH PRR11 PRR12 PRR15 PRR30 PRXL2B PSD PSME3 PTGR3 PTPN23 PTPRB PTPRE PWP2 QRFPR QSER1 R3HDM1 RAB18 RAB37 RAB3IP RAB41 RAC1 RAC2 RACK1 RAD50 RAD51AP2 RAPH1 RARA RARS1 RASSF4 RBBP6 RBBP7 RBM27 RBM33 RBM47 RBM7 RBP3 RCN1 RDH8 RECQL RECQL4 RELL1 RESF1 REV3L RFX8 RGS1 RGS11 RHOA RHOC RICTOR RIF1 RIMS1 RIMS2 RIOX1 RLF RNASE13 RNF115 RNF20 RNF213 RNF40 ROCK1 ROCK2 RPA1 RPL3 RPL36A RPL36AL RPL3L RPL5 RPS10 RPS20 RPS4Y1 RPTN RRBP1 RRM1 RSL1D1 RTF1 RTN3 RUFY1 RXFP2 RXRG RYR1 RYR2 SAMD15 SAMD9 SAMD9L SAMM50 SANBR SAP130 SAP30L SAXO5 SAXO6 SBF1 SBNO2 SCEL SCIN SCLT1 SCLY SCN2A SCN7A SCN8A SCYL2 SDCCAG8 SDHA SEC63 SEMA3D SEMG2 SERF2 SERPINF1 SETBP1 SETD1B SETD2 SETDB1 SETDB2 SF3B1 SGK3 SGO2 SH3BP1 SH3BP5 SH3PXD2B SHMT2 SHPRH SIL1 SIRAL2 SLAIN2 SLC10A2 SLC12A1 SLC12A4 SLC20A2 SLC25A12 SLC25A13 SLC25A3 SLC25A4 SLC25A5 SLC25A6 SLC27A6 SLC4A2 SLC5A11 SLC9B1 SLCO4C1 SLITRK4 SLX4 SMARCAD1 SMC3 SMG6 SMG9 SMTNL2 SNPH SNTA1 SNTB1 SNX2 SORCS1 SOS1 SOS2 SOWAHB SPAG1 SPAG17 SPART SPATA24 SPATA31C2 SPATS2L SPG11 SPMAP2 SPRED1 SPRR1A SPRY2 SPTA1 SPZ1 SRA1 SRCIN1 SRGAP3 SRP14 SRRM2 SSX3 SSX7 ST18 ST6GALNAC1 STAG1 STAT3 STMN1 STMN2 STRIP1 STX16 STX2 STXBP1 STXBP5 SUZ12 SWI5 SYN1 SYNCRIP SYNE1 SYNE2 SYS1 TAAR1 TACC2 TACC3 TAF10 TAF15 TAF5 TAF6 TANGO6 TARS3 TASOR2 TATDN2 TBC1D1 TBC1D26 TBC1D28 TCERG1 TCERG1L TDRD9 TEAD1 TECR TEX47 TFAM TGFB3 TGM6 THAP9 THSD4 THUMPD2 TIAM1 TICRR TIGD7 TIMP4 TLR1 TMEM268 TNIP3 TNNI3 TOP1 TOP2B TPI1 TPM1 TPP2 TPPP TPR TRABD2A TRANK1 TRDN TREX1 TRIM21 TRIM35 TRIM48 TRIM49 TRIM49B TRIM55 TRIM71 TRIP11 TRPA1 TRPM1 TRPS1 TRRAP TSPAN6 TSPOAP1 TSPYL2 TSPYL5 TTC7B TTC9 TTK TUBA1A TUBA1B TUBA4A TUBA8 TUBAL3 TUBB TUBB2A TUBB2B TUBB3 TUBB6 TUBGCP4 TXNDC5 U2AF1 UACA UBE2E2 UBE2M UBR3 UBR5 UBTF UBXN4 UGGT2 UPF2 URB1 URGCP USP20 USP32 USP36 USP6NL UTP11 UTP14A UTP14C UTP20 UVRAG VASH1 VAV3 VCAN VCP VCPIP1 VWA5B1 WASHC4 WASHC5 WDR43 WDR74 WDR76 WDR87 WIPI1 WIZ WNK4 WNT10A WNT2 WNT9B XDH XIRP1 YAF2 YLPM1 ZBED6 ZBTB16 ZBTB38 ZBTB42 ZBTB8A ZC4H2 ZCCHC7 ZDBF2 ZDHHC1 ZDHHC17 ZFC3H1 ZFP2 ZFP91 ZKSCAN3 ZMYND10 ZNF106 ZNF133 ZNF211 ZNF24 ZNF319 ZNF326 ZNF337 ZNF366 ZNF41 ZNF442 ZNF443 ZNF449 ZNF462 ZNF469 ZNF48 ZNF483 ZNF491 ZNF507 ZNF518B ZNF560 ZNF616 ZNF644 ZNF670 ZNF710 ZNF713 ZNF780A ZNF792 ZNF804A ZNF821 ZNF843 ZNF846 ZNF92 ZSCAN32 ZSCAN5A
